Paper: PMC10835625
Source: Rummagene, which extracts columns of genes from supplementary tables. Genes are given as human symbols even where the study used another organism, and not in the table's order.

Column: NIHMS1957654-supplement-Supplementary_gene_data.xlsx-Sheet1-Unnamed_0
Genes (171): CDKN1A PTGS2 TDRD9 SLC38A8 CIBAR2 HCN4 PRTN3 SCCPDH COL5A3 LLGL2 GXYLT2 CEP295NL NPPA THEMIS2 RGS2 GUCY2C GLRA1 HELT FHAD1 B3GNT7 F2RL2 HMCN2 MYL4 PIWIL1 JSRP1 TMEM154 GAL RIPK3 MYBPC3 KLHL40 SLC6A5 SFRP2 ZC3H12D GPRC5C CD1D KRT7 ALOX12B GPR3 PLET1 ATP2C2 ADAM19 FRZB SYTL1 RNF39 TGFB1 B3GNT8 SPMAP2 PLK5 SCN7A PPM1J CCNF BLNK PPP1R13L ETV3L FGF10 TNNI3 WNT16 CAVIN4 DRD4 RET BDNF HTRA4 PAPPA IL17RB RETN NTF3 PTGR1 WNT9B HP ESRRB PIK3R6 KLK8 TBC1D2 ETV3 TGFB1I1 PARVG INHBA DNMT3L ASPG PLB1 CRYBG2 RIN3 RASA4 NKX1-2 TMEM40 CD28 ALDH3A1 CRYBA2 DIO3 GADL1 CPA4 UPK3A HHIPL1 PDLIM1 RGS13 PTGS1 ADCYAP1 CD164L2 NPTX2 CRHBP MARCHF11 FNDC9 CLEC18B RBP3 AKR1C3 LYZL4 EFCAB6 SERPINA11 CDKN3 PSRC1 MEI1 ADAMTS18 BPIFB1 MYOC AGMAT DSP FCRL6 BAZ1A VDR FNDC7 GJD3 TMEM91 NRAP ASCL2 SCG2 LSP1 BCOR VGF GPR150 LHX3 STC2 TMPRSS3 CHGA NUGGC THRSP ALOX5 NPW GPR139 USH1G COL10A1 DPM3 PRSS23 TNNC1 DHRS9 PSTPIP1 SEMA4A TAFA3 TLL1 TRNP1 PLAU PRSS22 LIPG MEDAG MYBPC1 FGR REC114 OTOP2 ATP2A1 NPY MAB21L3 HSPB3 MCEMP1 OTOP3 ADGRF4 CD200R1 DMKN NLRP6 UCMA KRT75 KCNQ1 MYO15A

Column: NIHMS1957654-supplement-Supplementary_data.xlsx-PFC-Unnamed_1
Genes (330): KLHL14 HCN4 MYO15A GPR150 PLAU BAZ1A KCNG4 ETV3L HSPB3 KCNE2 PTH2R GPR3 TNFAIP2 TRABD2B A4GALT TMEM40 LMX1A RASSF3 PTGS1 MFRP CCBE1 ALOX12B CRYBG2 CRHBP GRP OTOF WNT9B CYP1B1 CHGA RASA4 OPRD1 LHFPL1 ASPG RTL1 NTF4 GADL1 ASCL1 MYLK TRNP1 F2RL2 GPR84 GBX1 MYL4 CDHR2 ZC3H12D BLNK CCDC141 TMEM91 CDKN3 STC2 CDH23 IL17RB FOLR1 MAFA DRC7 ALDH3A1 ALKAL2 PPP1R36 DNMT3L EPOP KRT5 ARHGEF39 PLEKHA2 CALML4 CYB5R1 TLL1 TDRD9 IRF7 USH1G SOSTDC1 PLB1 PRTN3 DIO3 ICAM1 TGFB1 THRSP GJD3 HP SLC22A3 GJA3 HHIPL1 GLRA1 SSTR5 SYTL1 SERPINE1 TMEM154 REL PAPPA KRT1 SCN7A MYBPC1 GXYLT2 MEDAG TBC1D2 CFAP206 NUGGC TLR2 HTRA4 CITED4 SIX4 PPM1J MYH3 GUCY2D CD164L2 FCRL6 FNDC7 THEMIS2 ASB2 ECEL1 KRT75 DHRS9 ADAMTS8 LIPG SERTM1 SCARF2 SCG2 SLC38A8 HSPB7 RXFP1 RETN SNX31 ATP2C2 ADCYAP1 PCDH8 TAFA3 B4GALNT3 PDLIM1 VDR RGS13 TMPRSS6 CRYBA2 CLEC18B PPP1R13L SERPINA11 PLK5 C1QL2 JSRP1 LSP1 TMPRSS3 TNNC1 RGS2 PAWR NRTN MEGF6 SPTSSB CIBAR2 IGSF9 MCEMP1 C12orf56 RBP3 MROH7 COL5A3 RSKR NMB OTOP2 GPR139 PMFBP1 DPM3 HPDL DLX4 ATP6V1C2 MEI1 NPW RASGEF1B CHRNA2 FGF10 COL10A1 MCTP2 LLGL2 TNNI3 STC1 P2RX1 SCN4B KCNIP2 NECAB2 GUCY2C CDKN1A NLRP6 B3GNT8 ZNF296 CEP295NL BDNF PCDHA9 PRSS22 INHBA CCNF MAB21L3 NKX1-2 COL18A1 MAML3 PCDHA1 GHSR POPDC1 OTOS ADAMTS7 NEURL3 FRZB WNT16 STOML3 HMCN2 RAB38 ZBTB1 ATP2A1 CD1D KLHL40 SFRP2 OLFM4 UCMA CYP26B1 NPC1L1 BAIAP2L2 AGMAT TGFB1I1 SPMAP2 MEOX1 LHX3 BPIFB1 CCDC88B CRLF1 LMNTD1 UNC45B PCSK9 CALCR PTGS2 GPR12 MCM6 IGDCC3 COLQ NPY ITPRIP EFCAB6 CD34 LYZL4 TNC SLA TNF PSRC1 NPPA FNDC9 DCDC2 KCNG1 PTGR1 ADAM19 ALOX5 SFRP5 JAML MEGF11 GPRC5C CD28 ADAMTS18 SH2B2 OTOP3 TRIM71 FHAD1 ANKEF1 BTN2A2 ADGRF4 ESRRB GAL MYBPC3 CAVIN4 OTX2 DRD4 CASTOR1 KCNQ1 ZNF469 BCOR REC114 REM2 NHLH2 KRT7 PRSS23 PRR32 NRAP ANGPT2 PIWIL1 NRL HELT ECRG4 TTR PARVG UPK3A SLC6A5 SCCPDH SEMA4A KLK8 OBSCN RIN3 RET ESR1 CRHR1 VGF C4orf54 PIK3R6 KANK4 CLDN2 ANKRD63 DMKN CACNA2D2 CYS1 NXPH3 RNF39 TLL2 ITGA11 STK32B MARCHF11 KRT18 NTF3 AKR1C3 CFAP95 TMC3 MYOC B3GNT7 NPTX2 ASCL2 CPA4 RIPK3 ETV3 FGR LSM11 PSTPIP1 SORCS3 CD200R1 DSP C22orf15 PLET1 SYTL5 CD163 BAIAP3 CLIC6

Column: NIHMS1957654-supplement-Supplementary_data.xlsx-CTX-Unnamed_1
Genes (276): MARCHF11 AGT CLSPN FGF10 CD28 KRT75 METRNL LGR6 UNC13C SACK1G DUSP4 TRNP1 SERPINA3 DLX4 GADL1 DENND2C PLEKHA2 AKR1B10 MYH3 OTOP2 FRZB TSPAN11 PBLD NRAP SLC6A5 UPK3A FAM221A ESRRB ALOX12B EPOP XIRP1 USH1G NGB TLL1 FNDC9 CLBA1 GPR139 GPR149 FHAD1 AKR1C3 RIPK3 SYTL1 ATP2A1 GHSR TDRD9 TGM1 BLNK GPR3 HP MCEMP1 OTOP3 KIF18A CDKN3 KRT7 COL10A1 NHLH2 RASA4 REC114 MYO15A ASCL2 MUSTN1 MAB21L3 MYBPC1 IL17RB SCN7A B3GNT8 BCOR NTF4 ALOX5 PPM1J TMEM232 PLB1 PPP1R13L LY6D CCDC88B OTOA SCCPDH TMEM154 MYBPC3 UPK1B WNT9B NPW KCNQ1 KLK7 BAZ1A OTOF SERINC2 HTRA4 LRRC10B HHIPL1 PTGS1 STC2 ADRA1B OTOGL TCAP ADGRF4 MEI1 CRLF1 ITGA2 PLET1 NUGGC DHRS9 C1QL2 KCNG2 DNMT3L DMKN TAGLN2 TNNI3 BPIFB1 TMPRSS3 CYP1B1 PDLIM1 ATP2C2 DCDC2 KLHL40 TAFA3 BAIAP3 ADAM19 TGFB1 ADRA2B PTGR1 EFCAB6 CDKN1A DPM3 GJA3 ETV3 DSP RGS13 SEMA4A HJV GXYLT2 SFRP2 NTF3 CRHBP HPDL COL27A1 IL1R2 MLF1 CCNO THRSP PLK5 AHRR GLRA1 KASH5 LSP1 SLC38A8 NPY TNNC1 MYLK3 CD7 MYOC DRD4 ASPG GPR150 MYL4 VWA5B1 FCRL6 TUBB6 WNT16 ZNF385C BMP8A LEFTY2 PLAU RGS2 KLK8 CLEC18B ADCYAP1 GLIPR1 FNDC7 PSRC1 CIBAR2 FOSL1 DUSP2 SERTAD1 HELT PRSS22 SNX31 JSRP1 AGMAT WNT2B PSTPIP1 VGF RIN3 PCDH8 NPTX2 CYB5R1 RPE65 SPEF2 EPCAM ZC3H12D MEDAG GPRC5C CPA4 TNFRSF9 ADAMTS18 GPNMB TBC1D2 COL5A3 ETV3L LIPG HCRTR1 LHFPL1 RNF39 PIK3R6 LLGL2 DUSP5 CAVIN4 CD164L2 ADM TGFB1I1 ALKAL2 MUC15 HMCN2 INHBA RARA LYZL4 GREM2 SERPINA11 CD200R1 CEP295NL GPR151 GALNT15 PIWIL1 MAFA CCNF CHGA LHX9 TMEM40 LHX3 GUCY2C THEMIS2 CACNG6 KCNG4 SHISA3 SCG2 SPMAP2 CD1D SERPINF2 BDNF F2RL2 PTGS2 RBP3 TMEM91 PRTN3 B3GNT7 ALDH3A1 HSPB3 C1R NKX1-2 NLRP6 WNT10A REP15 UCMA VIPR1 NRN1 CRYBA2 DIO3 NPPA CRYBG2 PRSS23 RETN UNCX PARVG VDR LYPD1 GJD3 TCF15 CREB3L1 RET C2CD4B PAPPA LSM11 GAL HCN4 ITGA11 FGR

Column: NIHMS1957654-supplement-Supplementary_data.xlsx-HPC-Unnamed_1
Genes (1098): EPHA8 HTR1D PCSK9 SEBOX OLFM4 DACT2 KCNE2 ROR1 LIN28B GNA14 TRPC5 GAL TEKT2 GDNF SCN4B CRACDL GREM1 HCN4 PIRT MYO3B GRK1 DPF3 REL WNT9B CPA4 CDKN1A RNF182 LIPH GFRA1 LHFPL2 CCDC116 TGFB2 SORCS1 PCDH15 LRRC3B GDF10 DIO3 FRMD6 RERG CHML NCMAP SEMA3A DOK5 HOMER1 EPHA7 NTRK1 SLC9A2 ZEB2 SCN11A ARHGAP32 HPN BARX2 GSG1L OPN3 SHMT1 DEPTOR TMEM132D C7 COL25A1 CLDN23 TAFA3 HHIPL1 STEAP1 CCBE1 PPP1R1B CBLN2 ENPP2 PTPRH CDH4 MYH2 ST18 SERPINA11 SEMA4A CRYBG2 KRT5 TMEM114 CYS1 CBLN1 TC2N LRRC23 NOD2 GCK ADCYAP1 PLAU TMPRSS7 PENK SPN CHAT LHX3 EYA1 CSTA CD28 LRRN3 REP15 BRINP3 CAMK1 RAD51AP2 SMIM24 DSP ETV3 SAMD14 SCCPDH COQ10B DUSP26 KRT73 VGF FGF3 ZDHHC22 BDKRB2 USH1G BMP8A CHRNB3 NECAB1 CNTN5 RASGEF1B COL4A2 SPX PEG10 MTCL1 ANGPT2 OR6A2 ADAMTSL5 TMEM52 FHDC1 CACNA1G DSCAML1 TH PARVG SPATA18 IER3 PTGS2 GRP RNF152 PMEPA1 AMIGO2 STOML3 SACK1H HELT SHISA2 HYCC1 FGF12 ECHDC2 GLRA1 CDH26 RTL1 TERB1 TGFB1I1 PYGO1 IGSF9 PTGES3L RTL4 NTSR1 CDH23 GLRA3 CTBP2 PRDM8 RSKR NMB CHRM2 IYD RASA4 SPHK1 PTPN7 NHSL1 ARHGEF39 LATS2 HTRA4 TNXB ZAP70 LTC4S HTR2A ASCL2 SRPX2 KCNIP1 TRNP1 KRT75 TUBB6 TBR1 STARD5 OTOA ATP2B4 FAM216B KCTD12 CKLF FGF16 HRH1 GPR12 NR3C2 MDGA1 ZNF469 EHD1 NEUROD6 VDR BDNF MYOC WDR72 CYB561 FRMD7 CYP7B1 RTP1 PAPPA2 BPIFB1 MELTF ATP2C2 CCNO SYCE2 CD44 COL28A1 KCNH1 RGS14 ECEL1 TGFB1 HOPX INHBA RET ETV3L COL5A1 TFAP2B PLEKHA4 ZBTB20 GPR52 MYCL SERPINA9 EXPH5 RSPO1 RAVER2 OSBPL3 RNASEL FIBCD1 CHSY3 GCH1 CASP1 RAG1 BAZ1A WNT10A MIMS2 GXYLT2 CHST9 JPH4 LHX8 TNN SFRP5 SLC5A5 CALML4 WNT11 COBL IGFBP6 MUC15 KLK8 STK17B LAMB1 PACSIN3 CCDC80 PIP5K1B BTBD3 TBATA CYBRD1 KL GADD45B TAC1 MYO5C SYT17 SH3BP1 CD109 TACR1 EFHD2 C1GALT1 TLL2 TRPC4 SSTR2 DNMT3L S100A10 TMEM232 DOCK10 C1R CRH GPR139 CHST8 CABP7 SERPINE1 MSANTD1 HOOK2 SDK1 SATB2 PLCXD2 SACK1G KNTC1 ZAR1L TNFRSF9 GPR63 ADRB3 PTGER3 UST RXRG MYL1 KBTBD11 IRAK3 ADAMTS14 KCNAB3 PAWR CFAP126 SOWAHB HTR1A NGFR SCN5A KCTD4 CDH24 STIM2 GARNL3 CEP295NL SLC2A9 OPRK1 NKPD1 LY6D VWA3B SERTAD1 MAGEE2 LAMA4 UPK1B GPR153 HRH2 PLEKHG4 E2F1 MYBPC1 PCDH19 PKD1L3 LEFTY2 KRT18 SLC6A5 HPCA ASB18 ADM WNT9A ADORA2A DYSF SSTR5 NPR1 LRRC38 TMEM40 VWA5B2 LYZL4 CAMKV BHLHE22 AQP11 RAB3D CDH7 IL22 EGR1 KIF17 TRHR CD4 CHGA BCL6B SPAG16 ADGRF4 CACNA2D2 CD6 ALOX5 KCNIP2 HLA-A RARB DUSP2 COL24A1 CD7 BMP3 RNASE1 TBX15 KCNJ12 PRDM1 SFRP2 COL5A3 IER5 PDLIM1 FANCD2 TNFRSF11B GPC4 KRT7 FNDC9 COL9A2 CAVIN4 MYPN PITPNM3 IL1R2 OR2Y1 NLRP10 PIP5KL1 ARHGEF28 SEC16B TPBG BCL11B THSD4 PTPRU THEMIS2 FAM222A ADAMTS18 OTX2 CITED4 WDR86 TWIST1 PNLIP CORO6 ASB2 DPP4 TIPE3 SV2C HCRTR1 CENPA ACER2 PDZRN3 JSRP1 PKP2 EPN3 RNF39 PRELP MYH4 CADPS2 LRRN4 SMPX NKD2 PRSS22 PAMR1 B3GALT5 SLC9A4 JAML OTOS HERC6 KASH5 FHOD3 IGSF1 TMEM54 KCNJ13 LIPG GPR3 IL1RAPL2 PDE2A GRIK3 HS3ST2 KLHL4 BNIPL IL17RB VWC2L PCDH7 BBOX1 NWD2 SLC5A7 HS3ST4 FAM163A NRL HP CD38 METRNL LSP1 CCDC121 LLGL2 KCNQ1 MATN2 NPY2R SYNDIG1L NRAP MYO5B LRRC10B NTF3 BGLAP KCNA5 COL8A2 FBN2 GFRA2 CALB2 GPR150 PRKG2 HKDC1 CHAC1 DYNLT4 KCNH4 KRT80 ESRRB HSPB3 DTL FNDC7 IL16 SUSD2 HROB CLDN22 FGF13 PRR15 SLC44A5 LMO1 CD200R1 ARPP21 CCNA1 ADAMTS16 ARHGEF6 DEPDC7 SIPA1L3 SLC22A3 TNNC1 MC4R SLC18A3 CCDC184 IGFN1 MYH1 AK9 CECR2 FOSB SEZ6L BLNK DRD1 MMEL1 DLL1 PDZD7 LPAR4 NLRC3 CLEC18B SLC24A3 EPHA6 NEUROD1 CALCR MARCKSL1 CA9 FAM135A PSRC1 KCNV1 HSD11B1 CCNE2 MCM10 DRD4 FXYD3 DGKZ ANXA11 PRR32 KIT RGS2 SMTNL2 SLC16A3 ARG1 SYT2 SNAI3 GALNT16 SSTR4 LRRK2 SOWAHA ZDHHC23 CATSPERZ TEC RD3L FCGBP CPNE7 CHRNA7 GRHL3 AKR1C3 KCNH6 PLET1 TRIM66 DYNLRB2 EPHB2 OTOP2 ADAM33 STARD10 CPNE5 CPLX3 LPL NPTX2 ITGA4 ZPBP DKKL1 CCDC85A DPM3 FGF10 PPM1J CDH18 B3GNT7 TP73 DSG2 DDN ACKR2 GAD2 TNFRSF12A USP13 ERICH5 LCT ALDH3A1 WIPF3 GABRA3 DRD2 DPP10 CIBAR2 CDH12 LRRTM1 ADPRHL1 KRT12 MAP3K15 NEXN HPSE TBC1D8B OLFM2 ARHGAP39 MAMDC2 ASB11 TGM3 AP1M2 CCDC187 GRB7 TLL1 CUX2 MYLK3 GRIA1 NEFL SUSD6 PSTPIP1 NUPR1 SLIT1 NPFFR1 FGR CAMK2N1 GALNT15 FGFBP1 IQUB DENND2C RNF128 IDO1 GREM2 CHRNA2 CACNG3 CD1D STRA6 PBX3 RBP4 KLF5 LMX1A TSPAN18 SLC4A11 GPR6 TRIP10 TJP3 CLDN2 BHLHA9 CAMK2A SHISA6 RASGRP2 PRSS56 PRTN3 GRIK4 PLAUR KSR1 ZNF423 CACHD1 FAM43A DOC2A MROH7 EVPL GCNT4 RACGAP1 KLK10 PCDH20 ECRG4 HTR4 TANC1 EFNA5 IPCEF1 PRKCA BCOR CCL17 CST6 RGS9 DMRT3 HS3ST5 CASR TMEM154 TMPRSS3 MSLN RGS17 PDE10A UCMA ARHGEF15 PNMT HPCAL1 ITGBL1 TIAM2 PTGFRN ADAMTS5 SIX3 ZNF189 F5 TRIB3 GBX1 CNTN6 NR4A3 MYOZ3 FRZB ATP11B COLQ ABHD17C RNF207 COL10A1 RASGRF1 MYBPC3 LIMD2 GREB1 PLD5 NHLH1 RXFP1 CISH BTBD16 SPINK8 PMCH FAM221A SPTBN5 CLEC1A GRHL1 ARL4D SPMAP2L ADRA1D DOC2B TP63 EVC2 TNNI3 ZNF385C GLB1L2 GRAMD2A SMOC2 SYT6 CLRN1 MEDAG PAPPA GLDC GRM4 SHISA8 RXFP2 SYTL4 CFAP44 CLIC6 FHAD1 CAMK2D CDH22 GPR88 ALLC DHRS9 RETN STC2 AGT CCER2 STC1 ATP2A1 ZFTA ARHGAP10 CFAP77 PTGS1 SGCZ TSHZ3 GABRA5 ECM2 SLCO2A1 SLC9A5 CDT1 TCFL5 HGF EPB41L4A RYR1 TMEM200B C14orf39 C7orf57 SKIDA1 TMEM91 CLMN PPP1R9B DRC7 ARHGAP25 RGS4 NKAIN3 PLXDC1 MEF2C MAFB PCDH11X PROX1 PDE11A PRKCG SCEL MARCHF11 GRM8 DUSP14 OBSCN F2RL2 OPRD1 SCARF2 LHX9 GLP1R ASPG ASIC4 ARHGAP12 SYPL2 TRAF3 SCG2 KCNIP3 MSX1 CDK15 PDYN ETNK2 CENPE BARHL2 LSMEM1 PPARG ADRA1B NXPH4 IL12A RGS13 DNAH9 SAMD3 PI15 VIP ARPP19 ANKRD34C REC114 IL17RE RGS6 CCDC170 SHANK3 PIK3R6 PRSS23 SOSTDC1 C1S TBC1D2 PRSS35 LEFTY1 MEI1 GRIP2 VIT DUSP9 PIM1 TFAP2D GOLM1 KCNG1 AGMAT AKR1B10 PPL NPBWR1 EMX2 DMKN CPNE6 TCAP CASZ1 ZC2HC1C CIT GAL3ST3 WNT4 SLC38A8 HMCN2 NPPC QRFPR ORAI2 GPAT3 SCN7A PCP2 LGR6 CFAP52 RARRES1 ARHGEF26 SCX CD164L2 TTR ITGA8 EFCAB6 PAPLN CNIH2 TDO2 CHRM5 CDKN3 H2AC15 TMEM202 TRANK1 FYB2 LRRN2 WNT10B PTK2B PRTG STARD13 SLC27A3 FMO2 AVPR1B CAMTA2 AHNAK2 KCNE3 KCNT1 LRRTM3 MYO15A WFS1 FAM107B KCNF1 GPRC5C MCEMP1 ZBTB18 KCNJ4 C12orf56 ADAM19 CNMD HOMER2 TNNT2 GPR161 GADL1 LURAP1L CPA6 NKX1-2 GPR21 GIPR KLHL34 TDRD9 SLC5A1 IL20RB DSC3 KCNH7 HSPA2 RBP3 PIWIL1 GIPC2 CACNG8 ARHGAP6 TBC1D8 GMNC ALOX12B PRDM5 TRPC3 OVOL2 CALHM5 SST MAPK6 PDE7B PLCH2 RAMP3 B3GNT8 NALF2 MFAP4 CA10 RPE65 GALNT3 NXPH2 DOCK4 OLFML2B COL27A1 SCN3B C3 KCNK3 VIPR2 EOMES NGEF FLRT1 CHRDL1 TMEM72 PPP1R13L RIN3 NEUROD2 PLB1 CACNA1H SPMAP2 CCN2 NECTIN3 IQGAP2 GALNT17 CHRNA1 EGFL6 CREB3L3 GJD3 ZC3H12D INSM1 LAMA3 VIL1 MAB21L3 NLRP6 PLK5 METTL24 DUSP15 CLBA1 MUSTN1 CCDC71L HSPB7 C1orf115 NEK5 CCN4 SLC23A3 WNT16 DLX6 ADGRD1 NUGGC RTL3 TRIM72 DHX33 RAB38 RIPK3 GLCE POPDC3 TMCO5A JPH3 ST6GAL2 GDPD5 ATP6V1C2 SPEF2 CA12 EPHA4 XIRP1 DAO SLC35D3 RIMS3 USP43 KCNG2 ST6GALNAC5 ASCL5 KLHL40 UPK3A LBP TNFRSF4 THSD7B HCRT MYL4 PRKCD RAB36 MAPK11 DRD5 NPPA JPH1 OSBPL10 DGKG SEMA5A PRIMA1 GUCY2C NAPEPLD LHX1 COCH ASIC1 COL6A1 NPY DKK2 GABRG3 LAMP5 CA8 MEIS2 THRSP FAT4 ITGA5 TRIM47 RASGEF1C PADI2 CBFA2T3 PLXNA1 KRT8 NEU2 OTOP3 SLC9A3 A4GALT HES3 SYTL1 INKA1 PWWP2B CCKBR CRHBP SH3RF2 SRPK3 PTGR1 UMODL1 SHOX2 SLC38A4 FCRL6 XKR7 CBLN4 TMPRSS11A IGSF9B BEST3 LAMC2 VWA7 UTRN CRYM SLC18A2 RASD1 CPNE4 NPW FHIP1A DOCK9 TLE6 SBSN HOMER3 SLC26A4 CCNF MFRP A2M KAZALD1 CDH6 SEC24D DLK2 CERKL CRYBA2 SMO CHODL FOLR1 VIPR1 UNC45B CTSK LRATD2 GSTM2 TYRO3 PTPN22 CDH3

Column: NIHMS1957654-supplement-Supplementary_data.xlsx-CB-Unnamed_1
Genes (904): IKBKB CAD RPS28 TAC1 ELFN1 PTPRS TMEM97 COA3 HNRNPU LPAR1 BDH2 ANKRD34A EDC4 SEPTIN11 PRPSAP2 RNF7 AJM1 KMT2E GSTM3 GPATCH8 RPS24 RPS29 SNRNP70 MANF MED24 MYO9B RPS25 RPS8 ACKR1 FBXL19 H1-2 H2BC5 CPLX2 CASP1 RPS18 SART1 KDM6B PHF12 TMEM256 KMT2A PER3 TNIK USF3 SARNP TXLNA BCL9L CFAP74 ADCY6 ABCA7 GUK1 BICRAL GTF2H5 TTC14 NOTCH4 PAN2 RGCC MTARC2 NPC1L1 NWD2 RPL18A SAFB SDF2 LYZ CHPF2 GRIN2C DNHD1 TMEM205 NRSN1 SVEP1 CD83 UVSSA AQP6 KIAA0513 CDR2L CHD4 SRP14 PTPN3 ATXN2 ZNF384 HEPH RPS23 SRGAP1 ZNHIT3 PFDN1 DHCR24 LUC7L KHDC4 SZT2 BCLAF1 DOT1L SPEN PRPF38B CSTF2 FOXJ2 SNAP91 PNRC2 RPS15 MBD1 H2AZ2 RBM5 MAFG RPS12 ABHD14B E4F1 MAMDC4 CHD6 TNR EEF1B2 FZD9 FCSK SIRT7 ESD TCTA ATG2B TOMM22 TMEM176B EML5 HDAC7 COL11A2 TSPAN31 PRXL2B RBM28 ZNF365 RFX1 SAFB2 CAMKK1 SF3B6 USE1 SLC75A1 MEA1 SNX30 INTS1 GRPEL1 MAP3K13 ADAMTS10 ATG16L2 GDA PNISR CAMSAP1 MMD2 CTTNBP2 ZGPAT GPX3 CDAN1 THPO MCM3AP PLLP TMEM145 PPRC1 CIB2 CFP AIMP1 PCBD2 CD151 RPS4Y1 MRPS33 PLEKHA5 NDST4 PEG3 TRRAP DOK3 ATP13A1 SPEG USP28 PRDX2 CAV1 TBC1D2B SRRM4 LDLRAP1 TMIE PLAAT3 SPCS1 PCCB FHIP1B RPL12 BRK1 UNK GTPBP2 CARMIL3 SHKBP1 FTH1 IDH1 RBM6 HECTD4 NDRG2 ANGPTL4 ASXL1 WDR90 MED28 MDM4 FXYD5 APBB2 FAM193A SMG1 ADAR TVP23B FABP5 S100A16 ZNF335 NLGN2 OGT TFAP2B OXLD1 TRIM11 MAL POLR3A SRSF6 PRDM2 TBX3 SNX32 LRP1 TCERG1 REXO1 NR4A2 GMPPA RPL19 RPS21 TPT1 SCP2 NPC2 SMPD4 MRPL13 ZKSCAN2 CLYBL VEGFA CHRD PSAT1 PRAG1 SLC2A13 POLG MAP7 SBNO2 CXCL14 SLF2 PTPN23 POLR2G MPC1 TSC2 HDDC3 IL20RB NPTX2 QDPR CLCN1 ACYP1 RPS17 RPL6 ZNF341 CD302 TOMM7 NDUFB3 CRTC2 LTBP2 MOBP ZNF445 ZNF692 ACADL TET3 ATRX CLK4 NUP210 RPL35A CBLN2 AIFM3 RYR1 CSRP1 VIP AAK1 NUMA1 SH2B3 TMOD4 OTUD7A ZFHX2 USP19 SLC6A11 TMEM242 BCL9 SLC44A2 PPP4R1 PTK2B SCAF4 RNPC3 DNMT3A APOD ITM2C ACIN1 PRKCG IDI1 ZNF609 PDGFD IRS1 PAN3 ARL1 ENHO GJB6 BCAS1 GCSH HEBP1 HMGCS2 MID1 BLTP3A PDCD6 UQCC3 KCNT1 FBRSL1 COPS9 ABCC8 SETD1A TIAM1 SLTM ENTR1 KCNQ2 CCKBR INPP5B DOP1A SERPINE2 CD63 RPL5 FLNA PLEKHN1 POLR2F SELENOF FAU SRSF1 FLNB NAA40 SRRT UBP1 MCOLN1 CD9 EIF4G3 CNOT3 CEP164 SNRNP27 KHNYN KHSRP ZNF385B ARNT RAMP1 VWA5B2 CCDC120 ABCA1 TM2D3 UQCR10 XPO6 ARID1A UQCRB TRANK1 SSH3 DHRS7B LOC728392 LTBP4 MEF2D RAB9A RPS26 SBSN ARGLU1 AUTS2 AOPEP GOLGA4 RPS7 DGKG SEMA6A PTGR2 RPS16 ODF2 TPPP3 NAB2 RPL37A KMT2B SEC22A ADAMTS3 STAC3 TCOF1 SFRP5 DDX46 DDX17 IGFBP5 CELSR3 KIF21B MRPL54 DMPK BAALC TMEM50A LRRC45 STK35 CCDC6 SRSF2 AURKAIP1 PRR12 KRABD3 ATP5MF MED12 TMA7 CBL HSBP1 MBD6 RIMS1 STAT2 GNG11 CPSF6 PRXL2A CCDC3 A3GALT2 PEAK1 VARS1 PKD1 PACSIN1 NPY RIPOR1 BRPF1 ABCC10 ZBED6 DOCK9 RND2 EIF3H TECPR1 TM6SF2 CLIP3 TARBP2 SETDB1 TM2D2 CASC3 KCNC3 KIF13B PCNX3 SLC16A11 PRR14L UBAP1L RPL10A SLC4A8 C1QA SRGAP2 PNN CELF3 R3HDM1 RIDA CABP7 MAN2C1 C1QB METTL25B MTCL1 YLPM1 NUAK1 ACYP2 TPD52L1 SCRIB AGRN ABCG4 ATF7 RSRP1 TMT1A CREBBP UCHL1 GFAP RPL26 NCOA3 MDC1 BSN PRDX1 CNPY2 ADGRL3 C1D LENG8 PIGP UBR5 ZNF598 NCOA1 NAV2 MYO15A TCF7L2 MAGI1 RPS19 ZNF385C SPTBN4 ACTR6 CHCHD6 CRHBP ANAPC13 APPL2 ARHGEF1 CTSS SDHAF1 CREBZF RTBDN CAMK2D PPP6R2 RYR3 SESTD1 MEGF10 EXOSC5 N4BP1 RTRAF RPSA RPL37 ATXN2L GGA3 ATP1A3 PAK6 ANKRD52 TRIO AKAP8L COL6A1 DPYSL4 GABRG1 RPS9 MATK WNK2 UBR4 RANBP10 NNAT HEXB INHA PER1 RPS6KB2 LAMB1 PRR18 CEP250 ECHS1 ADGRL4 PSMD14 EPS15L1 BAZ2A TNRC6C EIF4G1 SPARC STMN4 SLC25A33 CHFR TRAPPC2L TAFA1 NPR2 GPX4 PLEKHD1 TYROBP CLIP1 ATXN7L2 KNDC1 ANXA2 ALDH1A1 SREK1 PCGF2 DICER1 POLR2A SHISA4 SYN1 TFAP2A SPRED2 COMMD3 NUFIP2 ANKRD24 RPAP1 NSMCE1 TEKT5 DCLK1 LAMA5 GBP2 RUSC1 SLC9A5 RPL17 GON4L CNPY1 LIPA ITGA7 HERC2 UPF1 TMCO1 SLC25A42 ODC1 CGNL1 ANKRD13B GDPD5 MPST DNAJB5 SYNE4 SYNE1 COL18A1 RPL13 FAT1 HDGFL2 SF3B5 TMEM176A AMPD2 TRO RPL38 SLC39A2 PLEC TMEM14C CEP95 ALKBH7 SFSWAP MPC2 RPS20 RPL21 INTS6L ANGPT2 PLXNA4 DIDO1 CGN FMC1 TH CEP131 ECH1 DENND6B MIEN1 MAP4K2 GOLGA3 CELF5 YIF1A EFNB3 NDUFA5 SIRT4 HECTD1 EEF1A1 DNMT1 MICAL2 SIDT2 RPLP2 TRIM3 PAXBP1 CST3 MYH9 TLN2 ZNF592 SST DUSP11 GABPB2 ECI1 RERG RERE SMARCC1 SMPDL3A USP48 TSPOAP1 SYNPR VPS13C STRBP MYO19 COL27A1 CCNT2 CPQ ARHGEF25 RPL11 SFXN2 CORO6 KMT2D FBXO42 ZFR2 VWA8 MAP3K3 ARHGDIG CDC42BPG TRIM9 PDE1C SELENOK AFF1 MAPK7 LARP1 TBCA RPS11 GRAMD1B ZNF512B SMIM7 HLA-E MRTFB ICE1 NKTR AKAP8 PRPF40B MAPKBP1 NSD1 SNAPC4 ARHGEF11 COL5A1 ZC3H18 ZFYVE26 FRMD4A RPS13 HSD17B10 DGKQ HSD17B11 SELENOP FBRS FXYD1 CRAMP1 ZMAT3 PRP4K HS3ST4 ANKRD11 MED15 ROMO1 RPS27A OTUD4 GSTM2 ZFYVE21 SYNGAP1 CCNL2 P3H3 REPIN1 ASIC1 RPL31 LUC7L3 SHFL NDUFS6 CACNA2D2 HCFC1 DCLK2 CPSF1 S100A1 ZIC1 EEF2K BICRA GPX1 ATP11B C19orf25 NDUFB7 PLEKHG4 GIGYF1 HDAC6 HTATIP2 STXBP1 ADAM11 TAGLN2 NFAT5 RPL27A LUZP1 RPL39 HADHB TGFBR3L PLCG1 FDFT1 PLEKHB1 TM4SF1 RNF112 RPL35 NAT2 INPP5E LHX1 SMDT1 TMEM86B NXF1 TPR MAST1 USP7 ARHGEF37 NACA TRIM46 SLC39A12 RPL9 RPLP0 CIZ1 RPL8 YBX2 SLX4 ABCC5 PHYH PROSER1 ARMCX4 CCNL1 CPLANE1 TRIM39 MBP RPS6 BOD1L1 SFPQ FNBP4 PDLIM2 TMC4 SERPINB6 MIB2 HNRNPM DAB1 SEC16A PTPN22 PHC1 RARRES2 SELENOW SHISA6 PCGF6 SOWAHB PPP1R10 ANKRD16 CMTM5 SRSF11 RREB1 NKAIN4 NBEAL2 KIAA0753 ANO8 EOMES RPS5 ZNF318 ZNF280B GOLGB1 SLC25A28 SNRNP48 ZC3H13 MICAL3 IRF2BP2 CLASP1 TNRC6A NDUFA2 STK38 ZFC3H1 PARP4 SBK3 KIRREL2 CYB5A NCAPD2 ISLR2 MAPK11 MYH10 IGSF9B TFE3 AP1G2 STX16 PRPF39 DBH RPL7 PXN CAPG MRPL46 GRIN2A PSMB9 OSBPL3 DVL3 PLA2G7 SPRED3 TLE2 MYH7B PRRC2C FAM107A NDUFC1 MRPS16 SLC35B2 PLXNA3 ARHGAP26 RPS14 UBE4B EIF3I ARAP1 MRPL17 MAP1B TMED3 MICOS13 USP36 MLXIP RPL3 UNC13A SLC6A6 MGST1 CPNE5 MROH1 NOC2L GCN1 TET2 COL7A1 CCDC9 PGRMC1 KMT5C TELO2 TIMM8B CHMP5 INPP5J IGF2R H2BC10 CLDN10 CPSF4 KCNK9 C2orf68 GGACT CPSF7 POGZ BMP1 STXBP2 PPIB LMTK3 TUBGCP6 UPF3B ZSWIM8 USP3 MSMO1 RGL2 MARK2 EIF5B ZMYM3 PLEKHA1 MSH5 MAP3K9 NAXD PHF21B ANAPC11 USP24 TMEM94 LAMTOR1 NDUFA7 PABPN1 TPRA1 ATP6V1F YPEL4 ADAMTS16 PPOX ARID1B RPL30 PFDN5
